Gene lists read by software from the paper's tables and supplementary files (Rummagene). Names were converted to human gene symbols, whatever the organism studied; row order is not kept.

Genes (1242): AARS2 AASS ABCD3 ABHD10 ABHD11 ACAA2 ACAD9 ACADM ACADSB ACADVL ACAT1 ACLY ACO2 ACOT13 ACOT2 ACOT9 ACP6 ACSF2 ACSL3 ACSL4 ACSL5 ACSS3 ACTA1 ACTA2 ACTB ACTBL2 ACTC1 ACTG1 ACTG2 ACTN1 ACTN2 ACTN3 ACTN4 ACTR3 ACTR3B ACTR3C ADAM10 AFDN AFG3L2 AGK AGPS AGR2 AHCY AHNAK AHSA1 AIFM1 AK2 AK3 AK4 AKR1B1 ALB ALCAM ALDH16A1 ALDH18A1 ALDH1B1 ALDH2 ALDH4A1 ALDH6A1 ALDH7A1 ALDH9A1 ALDOA ALYREF ANP32A ANTXR1 ANTXR2 ANXA1 ANXA2 ANXA5 ANXA6 AP1B1 AP1S1 AP2A1 AP2A2 AP2B1 AP2M1 APC APEX1 API5 APLP2 APMAP APOO APOOL APP ARCN1 ARF1 ARF3 ARF4 ARG2 ARHGDIA ARHGEF2 ARL15 ASPH ATAD1 ATAD3A ATAD3B ATAD3C ATIC ATL3 ATP12A ATP1A1 ATP1A2 ATP1A3 ATP1A4 ATP1B1 ATP1B3 ATP2A1 ATP2A2 ATP2B1 ATP2B4 ATP2C1 ATP5F1A ATP5F1B ATP5F1C ATP5F1D ATP5IF1 ATP5ME ATP5MF ATP5MF-PTCD1 ATP5PB ATP5PD ATP5PF ATP5PO BAG2 BAG3 BANF1 BASP1 BAX BCAP31 BCAT2 BCOR BCS1L BDH1 BSG BTF3 BZW2 C1QBP C8orf82 CACYBP CALM1 CALM2 CALR CALU CANX CAP1 CAPG CAPN2 CAPNS1 CAPRIN1 CAPZA1 CAPZB CARD14 CARD19 CARS2 CAT CAV1 CAVIN1 CAVIN2 CAVIN3 CCDC47 CCDC51 CCT2 CCT3 CCT4 CCT5 CCT6A CCT7 CCT8 CD44 CD74 CDC37 CDC42 CDCP1 CDK1 CDK12 CFL1 CFL2 CHCHD3 CHCHD6 CHP1 CISD1 CKAP4 CLCA4 CLIC1 CLIC2 CLIC4 CLPB CLPP CLPX CLTA CLTC CLTCL1 CNN3 CNP CNPY2 COA6 COL13A1 COLGALT1 COMT COPG1 COQ5 COQ9 CORO1B CORO1C COTL1 COX4I1 COX5A COX5B COX6A1 COX6C COX7A2 COX7C COXFA4 CPD CPNE1 CPOX CPVL CRYZ CS CSE1L CTNNA1 CTNNB1 CTNND1 CTSB CTSC CTSD CTSL CTSZ CTTN CUTA CUX1 CYB5B CYB5R3 CYC1 CYCS CYP1A1 DAB2 DAP3 DARS2 DBN1 DBT DCBLD2 DCLRE1C DCTN2 DCXR DDOST DDRGK1 DDX1 DDX17 DDX21 DDX39A DDX39B DDX3X DDX3Y DDX5 DECR1 DENR DGLUCY DHODH DHX30 DIABLO DLAT DLD DLG1 DLST DNAH14 DNAJA1 DNAJA3 DNAJB11 DNAJC11 DNAJC19 DNAJC9 DNASE2 DPYSL2 DSG2 DST DSTN DTYMK DUT DYNC1H1 DYSF ECE1 ECH1 ECHS1 ECI1 ECI2 ECSIT EDF1 EEF1A1 EEF1A2 EEF1B2 EEF1D EEF1G EEF2 EFTUD2 EGFR EHD1 EHD4 EIF2A EIF3B EIF3C EIF3CL EIF3D EIF3E EIF3F EIF3I EIF4A1 EIF4A2 EIF4A3 EIF4G1 EIF4H EIF5A EIF5B EIF6 ELAC2 EMC8 EMD ENO1 ENO2 ENO3 ENOPH1 ENPP1 EPB41L2 EPB41L3 EPHA2 EPHB3 EPHB4 EPN1 EPRS1 EPS15L1 ERBB2 ERBB4 ERBIN ERO1A ERP29 ERP44 ESAM ESRRA ESYT1 ESYT2 ETFA ETFB ETHE1 EZR F3 FAF2 FAHD1 FAHD2A FAM162A FARSA FASN FASTKD2 FASTKD4 FBL FDPS FDX1 FDXR FERMT2 FH FKBP10 FKBP1A FKBP2 FKBP3 FKBP8 FLNA FLNB FLNC FLOT1 FLOT2 FN1 FUS FUT8 FXR1 G3BP1 G6PD GAA GADD45GIP1 GALNT2 GALNT7 GANAB GAPDH GARIN1B GART GCDH GCSH GDI1 GDI2 GFAP GFM1 GGH GLO1 GLOD4 GLRX5 GLS GLUD1 GLUD2 GNA11 GNAI2 GNAI3 GNAQ GNAS GNB1 GNB2 GNB4 GNPDA1 GNS GOLGA2 GOLGA5 GOLGB1 GOLIM4 GOLM1 GORASP2 GOSR1 GOT2 GPD2 GPI GPX1 GPX2 GRB14 GRHPR GRPEL1 GRSF1 GSTK1 GTPBP10 GTPBP3 H1-2 H1-3 H1-4 H2AC1 H2AC11 H2AC12 H2AC14 H2AC18 H2AC20 H2AC25 H2AC4 H2AC6 H2AC7 H2AJ H2AX H2AZ1 H2AZ2 H2BC11 H2BC12 H2BC12L H2BC13 H2BC14 H2BC15 H2BC17 H2BC18 H2BC21 H2BC26 H2BC3 H2BC5 H2BC9 H3-3B H3C15 H4C1 HADH HADHA HADHB HAGH HAPLN3 HAX1 HDHD5 HDLBP HEBP1 HEXB HIBADH HIBCH HINT1 HINT2 HK1 HK2 HLA-A HLA-B HLA-C HLA-DRA HLA-DRB1 HLA-DRB4 HLA-G HMGA1 HMGB1 HMGB2 HMOX2 HNRNPA1 HNRNPA1L2 HNRNPA2B1 HNRNPA3 HNRNPAB HNRNPC HNRNPD HNRNPH1 HNRNPH2 HNRNPK HNRNPR HNRNPU HRAS HS2ST1 HSCB HSD17B10 HSD17B12 HSD17B4 HSDL2 HSP90AA1 HSP90AB1 HSP90B1 HSPA1A HSPA1B HSPA1L HSPA2 HSPA4 HSPA5 HSPA6 HSPA8 HSPA9 HSPB1 HSPD1 HSPE1 HSPE1-MOB4 HSPH1 HTRA2 HYOU1 IARS2 ICAM1 IDH1 IDH2 IDH3A IDH3B IGF2BP2 IGF2BP3 IGF2R IKBIP ILF3 IMMT IMPDH2 INA IPO4 IPO5 IPO7 IQGAP1 IRF3 ISOC2 ITGA2 ITGA3 ITGA6 ITGAV ITGB1 ITGB4 IVD JAG1 JUP KATNAL2 KDM1A KGD4 KIF23 KIF5B KIF9 KLHL7 KPNA2 KPNB1 KRAS KRT1 KRT10 KRT14 KRT15 KRT16 KRT17 KRT18 KRT19 KRT2 KRT3 KRT4 KRT5 KRT6A KRT6B KRT6C KRT7 KRT75 KRT76 KRT79 KRT8 KRT80 KRT9 KTN1 LACTB LAMA5 LAMB3 LAMTOR1 LAP3 LARP1 LARS2 LASP1 LDHA LDHB LDHC LDLR LETM1 LGALS1 LGALS3 LGALS3BP LIMA1 LMAN1 LMAN2 LMNA LMNB1 LMNB2 LMO7 LNPEP LOC102724023 LONP1 LPXN LRPAP1 LRPPRC LRRC1 LRRC59 LYRM7 MACF1 MACROD1 MACROH2A1 MAN2A1 MAP1B MAP4 MAPRE1 MATR3 MAVS MCCC1 MCCC2 MCU MDH2 ME2 MECR MESD MFAP3L MFF MGAT1 MIA3 MICOS13 MLEC MMP14 MPRIP MPST MRM3 MRPL1 MRPL10 MRPL11 MRPL12 MRPL13 MRPL14 MRPL15 MRPL16 MRPL17 MRPL19 MRPL2 MRPL23 MRPL27 MRPL28 MRPL3 MRPL37 MRPL38 MRPL39 MRPL4 MRPL40 MRPL41 MRPL42 MRPL43 MRPL45 MRPL46 MRPL47 MRPL49 MRPL50 MRPL52 MRPL53 MRPL54 MRPL58 MRPL9 MRPS14 MRPS16 MRPS18B MRPS18C MRPS2 MRPS22 MRPS23 MRPS27 MRPS28 MRPS30 MRPS31 MRPS34 MRPS35 MRPS5 MRPS6 MRPS7 MRPS9 MRRF MRTO4 MSN MT-CO1 MT-CO2 MTCH2 MTDH MTHFD1 MTHFD1L MTPAP MTX1 MTX2 MYH10 MYH11 MYH14 MYH9 MYL12A MYL12B MYL6 MYO1B MYO1C MYOF NAMPT NAP1L1 NCLN NCSTN NDRG1 NDUFA10 NDUFA12 NDUFA13 NDUFA2 NDUFA5 NDUFA6 NDUFA8 NDUFA9 NDUFAB1 NDUFAF1 NDUFAF2 NDUFAF4 NDUFB10 NDUFB11 NDUFB4 NDUFB8 NDUFB9 NDUFC2 NDUFC2-KCTD14 NDUFS1 NDUFS2 NDUFS3 NDUFS4 NDUFS6 NDUFS7 NDUFS8 NDUFV1 NDUFV2 NDUFV3 NEFM NEIL1 NFS1 NHERF2 NIBAN2 NIPSNAP1 NME1 NME1-NME2 NME2 NNT NOMO1 NPC1 NPEPPS NPM1 NR2E3 NRAS NRP1 NSUN7 NT5E NTPCR NUCB1 NUCB2 NUCLEOLIN NUDC NUDT19 NUMB NUP93 OAT OCIAD1 OCIAD2 OGDH OGDHL OLA1 OPA1 OSBPL8 OXCT1 P4HA1 P4HA2 P4HB PA2G4 PABPC1 PABPC1L PABPC3 PABPC4 PAFAH1B2 PAICS PAK2 PALM2AKAP2 PAM16 PARK7 PARP1 PC PCBP1 PCBP2 PCK2 PCMT1 PCYOX1 PDCD5 PDCD6IP PDE12 PDHA1 PDHA2 PDHB PDHX PDIA3 PDIA4 PDIA6 PDLIM1 PDP1 PDPR PDSS1 PEBP1 PEX19 PFKP PFN1 PGAM1 PGK1 PGLS PGRMC1 PGRMC2 PHB1 PHB2 PICALM PIGL PITRM1 PKM PLAU PLAUR PLEC PLIN3 PLOD1 PLOD2 PLOD3 PLS3 PLXNB2 PMPCA PMPCB PNPT1 PODXL POLDIP2 POLG2 POTEE POTEF POTEI POTEJ PPA1 PPA2 PPIA PPIB PPIE PPIF PPP1R12A PPP2CA PPP2R1A PRDX1 PRDX2 PRDX3 PRDX4 PRDX5 PRDX6 PRKAR2A PRKCA PRKCH PRKCSH PRKDC PRPH PRR14L PSMA5 PSMC3 PSMC6 PSMD11 PSMD2 PTBP1 PTCD3 PTGES2 PTK7 PTPN1 PTRH2 PUF60 PXDN PYCR1 PYCR2 PYURF QSOX2 RAB10 RAB11A RAB11B RAB13 RAB14 RAB1A RAB1B RAB21 RAB27A RAB2A RAB30 RAB35 RAB37 RAB3B RAB3C RAB4A RAB5A RAB5C RAB6A RAB7A RAB8A RAB8B RAC1 RACGAP1 RACK1 RAI14 RALA RALB RAN RANGAP1 RAP1A RAP1B RAP2A RAP2B RAP2C RBM23 RBM33 RBM39 RCN1 RCN2 RDX RETREG3 REXO2 RFTN1 RHOA RHOC RHOG RHOT2 RIC8A RIC8B RIMS1 RMDN3 RPA3 RPL10 RPL10A RPL11 RPL12 RPL13 RPL13A RPL14 RPL15 RPL17 RPL17-C18orf32 RPL18 RPL18A RPL21 RPL22 RPL23 RPL23A RPL24 RPL26 RPL27 RPL27A RPL28 RPL3 RPL30 RPL31 RPL36 RPL4 RPL5 RPL6 RPL7 RPL7A RPL8 RPL9 RPLP0 RPLP1 RPLP2 RPN1 RPN2 RPS10 RPS11 RPS12 RPS13 RPS14 RPS15 RPS15A RPS16 RPS17 RPS18 RPS19 RPS2 RPS20 RPS21 RPS23 RPS24 RPS27A RPS28 RPS3 RPS3A RPS4X RPS5 RPS6 RPS7 RPS8 RPS9 RPSA RRAS RRAS2 RRBP1 RTN4 RUVBL1 S100A10 S100A11 SAMM50 SAR1A SARS2 SCAMP3 SCARB2 SCCPDH SCN2A SCO1 SCRIB SDCBP SDF4 SDHA SDHB SEC11A SEC22B SEC23B SEPTIN11 SEPTIN7 SEPTIN9 SERBP1 SERPINH1 SET SFN SFPQ SFXN1 SFXN3 SH3BGRL3 SHANK1 SHMT1 SHMT2 SLC1A5 SLC25A11 SLC25A12 SLC25A13 SLC25A22 SLC25A24 SLC25A3 SLC25A4 SLC25A5 SLC25A6 SLC2A1 SLC35A4 SLC38A2 SLC3A2 SLC4A7 SLC7A5 SLIRP SMC3 SNAP23 SND1 SNTB1 SNTB2 SNX3 SNX6 SOD1 SOD2 SPACA1 SPANXB1 SPANXC SPANXD SPATS2L SPCS2 SPR SPRY4 SPTAN1 SPTBN1 SPTLC1 SQOR SQSTM1 SRP68 SRPRA SRPRB SRSF7 SSBP1 SSR1 SSR4 ST13 STAU1 STIP1 STMN1 STOML2 STX12 STX4 STX6 STX7 STX8 SUCLA2 SUCLG1 SUCLG2 SUGT1 SUMF2 SUPV3L1 SYNCRIP SYNE1 SYNJ2BP-COX16 TACO1 TAF1C TAGLN2 TAGLN3 TAMM41 TARS1 TARS2 TBC1D1 TBC1D15 TBCA TCP1 TECR TFAM TFRC TGM2 THBS1 THEM6 THNSL1 TIMM10 TIMM13 TIMM29 TIMM44 TIMM50 TIMM9 TJP1 TKT TLN1 TLN2 TM9SF3 TM9SF4 TMCO1 TMED1 TMED10 TMED4 TMED7-TICAM2 TMED9 TMEM126A TMEM43 TMF1 TMOD3 TMPO TMSB4X TMTC4 TMX1 TNPO1 TOMM22 TOMM34 TOMM40 TOMM5 TOMM6 TOMM70 TOR1AIP2 TPBG TPD52L2 TPI1 TPM1 TPM3 TPM4 TPT1 TRAP1 TRIP10 TRIP11 TRMT10C TSFM TST TUBA1A TUBA1B TUBA1C TUBA3C TUBA3E TUBA4A TUBA8 TUBB TUBB2A TUBB2B TUBB3 TUBB4A TUBB4B TUBB6 TUBB8 TUFM TXN TXNDC12 TXNDC5 UBA1 UBA52 UBAP2L UBB UBC UBE2N UGGT1 UQCC2 UQCRB UQCRC1 UQCRC2 UQCRFS1 UTRN VAMP3 VAMP8 VAPA VAPB VAT1 VCL VCP VDAC1 VDAC2 VDAC3 VIM VTI1A VTN WARS2 WDR1 WFS1 XPO1 XRCC5 XRCC6 YARS2 YBX1 YBX3 YIPF3 YME1L1 YWHAB YWHAE YWHAG YWHAH YWHAQ YWHAZ ZNF185 ZNF90 ZYX ZZZ3
Column: mmc5.xlsx-Sheet1-Supplemental_Table_S3_Proteins_quantified_in_mitochondria_isolated_from_MDA-MB-231_and_MDA-MB-468_TNBC_cells

Paper: PMC12765847
